Paper: PMC5034897
Source: Rummagene, which extracts columns of genes from supplementary tables. Genes are given as human symbols even where the study used another organism, and not in the table's order.

Column: NIHMS795012-supplement-supp_table20.xlsx-merged_intervals_T2D_rsq_5_02c-Supplementary_Table_20_Overview_of_634_genes_at_81_GWAS-identified_T2D_loci
Caption: Methods; Supplementary 14,**20**
Genes (68): FAF1 KCNQ1 LAMA1 JAZF1 ADCY5 AP3S2 TP53INP1 SLC30A8 FTO CDKAL1 BCL2 PEPD LPP VPS26A WFS1 ANK1 HNF4A PTPRD KLF14 SPRY2 NOTCH2 SLC16A13 KCNJ11 HNF1A GIPR GCKR TLE1 HMG20A GPSM1 DGKB THADA PROX1 MACF1 KLHL42 TMEM163 ZFAND3 SGCG PRC1 RBMS1 MPHOSPH9 UBE2E2 ANKRD55 ZBED3 RASGRP1 IGF2BP2 PPARG GRK5 IRS1 HMGA2 KCNK16 BCAR1 TMEM154 TCF7L2 MTNR1B DUSP8 TLE4 SRR ZMIZ1 ZFAND6 MAEA ST6GAL1 GCK MC4R ARL15 ARAP1 CCND2 BCL11A GLIS3

Column: NIHMS795012-supplement-supp_table20.xlsx-merged_intervals_T2D_rsq_5_02c-Unnamed_5
Caption: Methods; Supplementary 14,**20**
Genes (624): DUSP14 MAN2A2 TMEM163 HMG20A ARMC6 FAF1 ITGB6 WDR93 CDKN2B RSPH6A EIF2B1 RFXANK PPFIBP1 TTC39A ZFP36L2 HPCAL4 KDSR PIK3C2A ATP6V0A2 SPATA6L BCL6B PSTPIP1 BCL11A DMRTA2 RTP2 ESRP1 EIF2B4 VARS2 PRDX3 ARF5 TMED2 ZFP1 NUCB2 HNF4A RTP1 GTF3C2 NDUFAF6 MKRN2 TACR2 FGFRL1 VPS4B GABARAP RASGRP1 TBC1D3F ADAM30 DDX39B ARL15 DIPK1B LPAR2 TLN2 LRP3 NOTCH2 ADCY5 MAU2 VIRMA OASL KLF14 JAKMIP1 C2CD4B CDSN LHX3 DNLZ ZNF513 ANK1 DPY19L4 CDKAL1 ADAMTS9 DVL2 HDDC3 MYCL MOB2 CCDC62 AEBP1 FBXO39 OPA3 CFAP418 PPARG CAD IDUA DPYSL5 TNNI2 MACF1 PLIN1 NDUFA13 MYPOP IDH2 NUDCD3 CHST8 KCNQ1 MEF2B CCDC121 ARHGEF17 MAEA PRICKLE2 WDR59 KNG1 UVSSA METTL2B RCN2 SFXN4 KCNJ11 GPATCH1 SPATA31D1 SLC4A1AP LINGO1 SYN2 XAF1 AGBL5 KMT5A ZNF93 VPS13C LIPH DLG4 FAH ZNF710 TAX1BP1 ANKRD55 SPATA31H1 PLEKHF2 COPG2 SYNRG PPP1R13L AARD LCN15 RILPL1 GTF2H3 METTL16 P2RY6 GRK5 DPH1 ZNF506 ERCC1 GPN1 BLM NUDT5 PGAM2 RAB3GAP1 WDR41 C12orf43 PAFAH1B1 GPAT4 TNFRSF19 CDC123 TTPAL MSRB3 EXOC6 ASGR1 RBL2 MGAT5 PITPNM2 THOC7 MRPS35 DDX52 SUPT7L MESP1 SEC16A SNRNP48 TSSC4 GLP1R PPM1G EIF5A SLC1A1 TMEM170A SMYD4 CARS1 ZNF800 TRPM5 PDE2A HIP1R AKTIP WFS1 SYMPK HKDC1 TEKT1 RNF11 SLC2A4 MICB CAGE1 NKIRAS1 KLHL42 TSLIG3B DENR ZBED3 PROX1 HLA-C MNT ACADS STOX1 RUMY2 POLD2 DDX50 VPS26A KNTC1 NDUFS4 EMILIN1 FAM168A ELP5 HNF1B TCF7L2 IDE MESP2 STARD10 HMGCS2 SERPINB5 NRBP1 CLPB ELAVL4 CDKN2C HCAR1 PKIG YJEFN3 LRRC4 LCN10 IRF2BP1 CARD9 RPGRIP1L TMBIM4 HAPLN4 SPRY2 LAMA1 RTN4RL1 P2RX4 FGF6 PHLPP1 DHTKD1 CHST6 TSSK6 MUCL3 PDE8B PREB MC4R ACMSD MUC21 RAF1 INPP5F LRPPRC SENP2 ATG16L2 TMEM175 BMP8B MPV17 MAP3K19 GMIP TRA2B KIF6 NT5C1A FBXO46 SYT8 SLC5A6 EGFL7 ZCCHC24 TICRR PHGDH PHLDA2 USH1C TSPAN15 CAMK1D MYL7 EPS15 ATXN7 HACD2 SFTA2 MYLK RPA1 TP53INP1 YKT6 KRTCAP3 KCNK16 CFDP1 SLC26A1 SCAPER EIF4A2 AGGF1 FSCN3 UPF2 MASP1 PLEKHH2 TSGA13 ARL6IP4 PLA2R1 LDHD PABPC4 SLC30A3 GAK HCAR2 ANPEP PBX4 ZNF253 DDX55 DGKQ SNAPC4 DSP HNF1A TIMP4 HCAR3 GCKR BRSK2 LRRC30 HILPDA BCAR1 FTO DMPK KHK IGF2BP2 DGKG GCK SPDYE1 PEPD GRB14 PTPRR CCND2 NPC1L1 HMGA2 HOMER3 PPM1N ZNF101 NDUFS5 KRTAP5-1 CDKN1C ZFAND6 UBE2E2 GABARAPL2 FERRY3 NOTCH1 DMWD GPSM1 SLBP RIOK1 FBXW7 AGMO GATAD2A TCTN2 RBM28 TNNT3 BCL6 F2RL1 TIGAR SMYD2 LCN8 TIAL1 DYRK4 LPP CDK2AP1 DNAJC5G NACC2 ETV5 CABP1 MTRFR REP15 SRGN HK1 PEX11A FAT3 ARNT2 GCC1 DGKB CTRB1 CEBPG ARHGAP28 RAD21 RBMS1 CREB5 VASP FETUB MRPL33 CLDN7 ABCC8 HRG IMPDH1 ZNF697 CCHCR1 SFRP1 OSBPL5 SPON2 AKIRIN1 GDAP1L1 KAT6A FOXA3 LCN6 TCF23 GIPR E2F3 RBKS MAP3K13 GOLGA7 PSORS1C1 PRC1 ARFIP1 MPHOSPH9 PRR30 CD81 KIF7 THADA C2CD4A TMEM41A KLC3 FLOT1 S100Z KIF11 RILPL2 KCTD11 NKX6-3 TMEM95 MAPRE3 PPP2R2C DDX49 CILP2 KRTAP5-2 TSEN2 CCNE2 ARAP1 SGSM2 MTHFS KCTD15 P2RX7 DNAH8 PSORS1C2 PHF23 TMEM214 TSPAN8 NAP1L4 GINS4 CTRB2 SLC25A42 VPS33B RNF212 PSMD6 POLM REG4 TOX2 NOVA2 TLE4 TSPAN3 VPS37B ZNF14 RHBDL2 SGCG SLC30A8 SUGP2 NR2C2AP ATRAID RFC4 TRIT1 CDKN2A ZNF512 SERINC3 HHEX TMEM154 RND3 SMG6 NANOS2 SLC67A1 ADA SV2B SNRNP35 BABAM2 FNDC4 KCNK5 UNC119B UCN FAM53A TM6SF2 FCHSD2 C4orf50 BAG3 MTNR1B KCNK17 RRAGC JAZF1 CEBPA TMEM231 SRR LGR5 QPCTL ABCG5 SEMA4B SLC16A13 TADA2A DBNL DENND10 KIFBP ST6GAL1 INTS8 RCCD1 EML2 OVCA2 CAMK2B SUPV3L1 POLR1G ABHD1 LLPH CTDNEP1 PLEKHA7 PMAIP1 MRPL23 BTBD9 MAN2B2 AP3S2 CTBP1 FITM2 JPH2 OGFOD2 IRAK3 ADIPOQ LEP FGF23 PTPRD VTI1A ACAP1 CAMKK2 AGPAT2 SLC16A11 SEC61A2 MEST RREB1 SCN3A RTN2 IER3 CHST5 HIC1 SACS PTHLH SLC7A10 CLEC10A CCNT2 IFT172 SAYSD1 BMP8A ATP13A1 URGCP PDIA5 C6orf15 SUGP1 WDR88 CCDC167 TRIM54 NEURL4 TSR1 DDX21 ABCB9 COBLL1 SLC38A11 EIF3A YBX2 RNASEK UBE2E1 SEMA5B SNX17 ANAPC5 ZNRF1 CGREF1 ZMIZ1 PPIE PMPCA SND1 ALOX12 FES SLC36A4 TLE1 MAP3K1 RAD51AP1 GTF2H4 NCAN GLIS3 TMEM161A HLA-B KRTAP5-3 PPIF DUSP8 SBNO1 ACADVL CRHBP FURIN SSR1 SEC22A P2RY2 RGS10 UBE2D4 SNTN PAX4 HEYL MYCBP DDR1 ABCG8 TCF19 OXCT2 MCCD1 ENTR1 FOSB TIGD4 MDGA1 QSOX2 DYNC2LI1 KRTAP5-6 INPP5E GRM8 ASGR2 SNRPD2 MTAP LSP1 R3HDML COPE POU5F1 KRTAP5-5 SYNPR OSER1 ERCC2 ZFAND3 CRTC3 CPEB3 UNC45A SPRED1 RPL39L GPS2 BCL2 BCL2A1 GJA9 MLEC GPR4 SIX5 RELT RPS13 TMEM250 CTSD

Column: NIHMS795012-supplement-supp_table20.xlsx-merged_intervals_T2D_rsq_5_02c-Unnamed_6
Caption: Methods; Supplementary 14,**20**
Genes (619): SFXN4 PSMD6 HCAR2 KRTAP5-3 HIC1 NOTCH2 CARS1 SPATA6L ZNF93 GPS2 HLA-C SUPV3L1 VPS26A HILPDA FBXW7 TMEM41A PABPC4 SNRPD2 CEBPA CDSN MARCHF5 RREB1 ZNF14 GTF2H3 BCL2 HEYL REG4 ASGR1 PPP1R13L SCN3A COPE INPP5E GPAT4 KRTCAP3 CFAP418 KRTAP5-1 PSTPIP1 FTO BCL11A MC4R SPON2 CABP1 ALOX12 RBL2 GMIP ZNF710 KCTD11 SLC7A10 MRPL23 C2CD4A MESP2 VTI1A CRHBP GDAP1L1 EML2 DBNL POLR1G RND3 JAZF1 CEBPG RRAGC LDHD DENR BCL6B TTPAL AKTIP IRF2BP1 POU5F1 LIPH VPS33B HNF4A KNTC1 PPARG RAB3GAP1 PPP2R2C ATP6V0A2 KDSR SEC61A2 ST6GAL1 ZCCHC24 PPM1G UNC119B SLBP NKX6-3 CILP2 ATRAID USH1C BABAM2 OSER1 RASGRP1 TMED2 TLE1 MICB BMP8A NKIRAS1 MDGA1 SLC1A1 CDKN2A MTNR1B MASP1 NOVA2 AEBP1 FERRY3 DMPK SLC67A1 PSORS1C1 ZNF800 DSP AKIRIN1 TOX2 TSPAN15 MAU2 MUCL3 LRPPRC GCC1 SYT8 TRIM54 BCL2A1 BLM DYNC2LI1 CTBP1 HMG20A IDE SNAPC4 FBXO39 SMYD2 TLN2 REP15 DNAJC5G GABARAP RILPL2 ACADS OASL DIPK1B HKDC1 RGS10 CPEB3 URGCP PTHLH PDIA5 KNG1 MESP1 ANPEP TSEN2 HIP1R SFTA2 CDKN2B FAT3 DDX39B PKIG MYPOP ZFAND3 PRICKLE2 NUDT5 HCAR1 TSR1 HPCAL4 P2RX4 SNTN TCF19 KRTAP5-6 CLDN7 SUPT7L NUDCD3 SPPL3 RCCD1 OPA3 LGR5 KAT6A ZFP1 VPS13C WDR93 DGKB SLC36A4 MNT PRC1 RBMS1 EIF5A KIFBP CRTC3 NT5C1A RAF1 RTN2 CCNE2 ERCC2 YJEFN3 ZNF506 DVL2 ABCC8 ADAM30 COPG2 SFRP1 RTP2 PMAIP1 FITM2 TTC39A GPN1 RNF212 HOMER3 KRTAP5-2 CAD FOSB TAX1BP1 ABCB9 MOB2 DDX49 ARFIP1 METTL2B LPP TM6SF2 DPYSL5 CCNT2 NCAN RFXANK RNASEK IFT172 GTF3C2 LCN15 GRK5 HAPLN4 TSGA13 ARMC6 RHBDL2 TMEM231 KMT5A TIGAR LRRC30 ATG16L2 MAPRE3 TMBIM4 MPV17 KCNJ11 KIF6 SUGP2 SEMA4B OSBPL5 PTPRR MRPL33 ZNF512 SND1 CTDNEP1 AGGF1 TNFRSF19 SYN2 R3HDML CAMK1D IMPDH1 LPAR2 MEST SMYD4 DDR1 CLPB RELT WFS1 RPA1 PGAM2 HNF1A SLC30A8 PRDX3 ELAVL4 GCKR PLIN1 CDC123 SGCG KCTD15 UNC45A GINS4 RPS13 SLC5A6 BAG3 RAD51AP1 ACADVL NDUFS4 KHK CFDP1 SEMA5B ESRP1 SRR DGKQ KCNQ1 PRR30 ACAP1 CAMKK2 CHST8 CAMK2B ARPIN PPIE PLEKHA7 FCHSD2 PTPRD ACMSD EPS15 ETV5 KLHL42 SNRNP48 SLC16A11 BACC1 ADCY5 HDDC3 FSCN3 KIF7 QSOX2 SYMPK THOC7 RCN2 DDX21 GRM8 GLIS3 FLOT1 SERINC3 CD81 E2F3 RILPL1 NDUFA13 GPSM1 EXOC6 ABCG5 MTRFR LHX3 ARL15 TMEM163 MCCD1 TNNT3 ABHD1 TSPAN8 FURIN SSR1 WDR41 MYL7 CTSD TSLIG3B VARS2 MAP3K1 MAN2B2 MSRB3 VPS4B SEC22A TMEM175 RPL39L ERCC1 FETUB SLC38A11 MYLK PDE2A CLEC10A LRRC4 TLE4 DPY19L4 GATAD2A KLC3 METTL16 C12orf43 ARHGEF17 TSPAN3 SPRY2 C4orf50 CCDC167 TIAL1 ZNF513 MYCBP ENTR1 NDUFS5 GAK ARAP1 ITGB6 ARF5 ZMIZ1 RSPH6A TMEM250 DENND10 SACS SEC16A TEKT1 AGPAT2 AARD TMEM170A DLG4 DMRTA2 CHST5 SLC25A42 SGSM2 HMGA2 BMP8B PITPNM2 SPATA31D1 INPP5F ANAPC5 UPF2 IDH2 HACD2 CARD9 FES SNX17 TCF7L2 CTRB1 TIGD4 PAX4 DMWD TMEM95 PHGDH VIRMA FGF6 PHLPP1 CTRB2 ZNRF1 FAM168A FNDC4 SENP2 JAKMIP1 IDUA INTS8 DNLZ EMILIN1 MAN2A2 ZFP36L2 POLD2 TP53INP1 FAM53A LINGO1 LAMA1 GOLGA7 ADIPOQ MGAT5 SV2B PEX11A TNNI2 COBLL1 MAEA IER3 VASP PAFAH1B1 SLC2A4 RNF11 GPR4 MLEC CDKN2C MPHOSPH9 MTHFS PHLDA2 STOX1 ANKRD55 CCHCR1 ATXN7 ELP5 TACR2 ADAMTS9 GPATCH1 ASGR2 RFC4 DHTKD1 TRPM5 NEURL4 EIF3A NAP1L4 UCN MUC21 SLC16A13 XAF1 RIOK1 KCNK16 FGF23 PPM1N SLC30A3 TICRR CGREF1 DGKG AP3S2 ZNF697 THADA PSORS1C2 PEAK1 MYCL TSSK6 HLA-B MTAP RTN4RL1 KCNK5 BRSK2 FAH HHEX UVSSA MACF1 SRGN EIF4A2 JPH2 RUMY2 TMEM154 HRG SMG6 CREB5 P2RY2 MAP3K19 IRAK3 CDKN1C DDX55 RTP1 FOXA3 CDK2AP1 CCDC62 HCAR3 PLA2R1 PPFIBP1 P2RY6 GTF2H4 C6orf15 NDUFAF6 VPS37B RBKS NPC1L1 PLEKHH2 ARL6IP4 CCDC121 YKT6 WDR59 UBE2D4 QPCTL OGFOD2 TMEM161A SERPINB5 IGF2BP2 DPH1 SYNPR RAD21 HMGCS2 LRP3 PEPD NOTCH1 NR2C2AP SNRNP35 MKRN2 F2RL1 PDE8B C2CD4B AGBL5 UBE2E2 KRTAP5-5 BCAR1 ANK1 ZNF101 PPIF PREB LCN10 FAF1 ARHGAP28 EIF2B4 HK1 PLEKHF2 NANOS2 SBNO1 DDX50 TRIT1 FBXO46 TCF23 BTBD9 BCL6 GJA9 GABARAPL2 LEP NUCB2 CHST6 ARNT2 P2RX7 SPRED1 SUGP1 UBE2E1 RPGRIP1L KCNK17 SPATA31H1 ZNF253 DUSP8 PIK3C2A WDR88 DYRK4 PMPCA GRB14 ABCG8 ATP13A1 GIPR POLM MAP3K13 OXCT2 SLC4A1AP TRA2B PROX1 TMEM214 ADA NACC2 TIMP4 LSP1 SLC26A1 YBX2 S100Z RBM28 EIF2B1 AGMO LLPH EGFL7 SIX5 PHF23 SAYSD1 SPDYE1 SCAPER MRPS35 GLP1R ZBED3 CDKAL1 LCN8 TSSC4 GCK NRBP1 DNAH8 FGFRL1 CAGE1 CCND2 ZFAND6 TCTN2 KIF11 STARD10 PBX4
